Paper: PMC11431409
Source: Rummagene, which extracts columns of genes from supplementary tables. Genes are given as human symbols even where the study used another organism, and not in the table's order.

Column: curroncol-31-00360.nxml-Table_1-Biomarker
Genes (14): ABL2, ASAP1, GPRIN1, ITGA6, KRT20, KRT7, LOX, LOXL2, MAPK15, P4HA1, P4HA2, PLK4, POSTN, TTF1
